Paper: PMC12160693
Source: Rummagene, which extracts columns of genes from supplementary tables. Genes are given as human symbols even where the study used another organism, and not in the table's order.

Column: SMLL-21-2408286-s001.pdf-15-C1
Genes (5): C2, C3, C4A, C5, C6
